Paper: PMC9201000
Source: Rummagene, which extracts columns of genes from supplementary tables. Genes are given as human symbols even where the study used another organism, and not in the table's order.

Column: fendo-13-825904.nxml--Unnamed_0
Caption: FSH showed a significant negative correlation with mRNA expression of CYP17A1 (r=-0.55, P=0.04) ( **Table 2**)  Correlation between mRNA expression and clinical hormonesVariableVASAMAGE-A4CYP17A1FSPLHT
Genes (5): CXCL1, CYP17A1, TBXT, PLOD1, DDX4

Column: Table_1.docx-0-Antibody
Caption: All antibodies were diluted in TBS with 1% BSA. The primary antibodies included ( **Supplementary Table 1**)  Click here for additional data file
Genes (7): H2AX, CYP17A1, UCHL1, ACTA1, AR, AMH, SOX9

Column: Table_1.docx-1-Genes
Caption: All antibodies were diluted in TBS with 1% BSA. The primary antibodies included ( **Supplementary Table 1**)  Click here for additional data file
Genes (7): GDNF, AMH, BMP4, AR, DDX4, GAPDH, CYP17A1
